Gene lists read by software from the paper's tables and supplementary files (Rummagene). Names were converted to human gene symbols, whatever the organism studied; row order is not kept.

Genes (35): CITED2, DMKN, EEF1A1, EEF2, EIF3E, EIF4B, EMILIN2, FITM1, HEY2, HSPB3, HSPB7, KCTD12, LAMA2, LDB3, MT-CO2, MT-ND1, MT-ND4, MT-ND4L, MTUS2, MYL3, NAV1, NREP, PDGFD, PPP1R1A, RBM24, RHOQ, RPL12, RPL5, RPL7, RPS24, RYR2, SMYD1, SOBP, SYNE2, TSC22D2
Column: 41467_2024_50224_MOESM4_ESM.xlsx-Data-Extended_Data_1_Markers_of_cell_clusters_in_bCM_and_mCM_iPSC-CM_scRNAseq_data_Marker_genes_of_each_cell_cluster_are_shown

Genes (52): ACTC1, ACTN2, ANKRD1, APLP2, ATP1B1, BNIP3, C12orf75, CAVIN1, CNN1, COX17, CREM, CRYAB, CSRP3, DKK3, EIF1B, ENO3, FABP3, FBN2, FHL2, FILIP1, FXYD1, GBE1, HACD1, HSPB1, HSPB3, IRX1, LDHA, LMOD2, MB, MGST3, MLF1, MOXD1, MYH7, MYL2, MYL4, MYL9, NPPB, PAM, PDLIM1, PPP1R12B, PRSS35, SBDS, SC5D, SELENOW, SRP14, SYNPO2L, TCAP, TNFRSF12A, TNNC1, TNNT2, TRDN, TSTD1
Column: 41467_2024_50224_MOESM4_ESM.xlsx-Data-Unnamed_2

Genes (80): ACTC1, ADPRHL1, ANXA6, ASAH1, ATP1A1, ATP1B1, ATP2B4, BAMBI, BMP2, BTG1, CACNA1D, CCDC85B, CCND1, CDH2, CKM, COL2A1, CRYAB, CSRP3, DOK4, DSTN, ENO3, EPHB3, FABP3, FAM162A, FAM78A, FBXO32, GSTO1, IGFBP6, KDR, LAMB2, LGALS3, LIX1, MAN1C1, MASP1, MB, MDH2, MEF2C, MGST3, MSX2, MTUS1, MYH6, MYL4, MYL7, MYL9, MYLK3, MYOZ2, NEBL, NES, NKX2-5, NPPA, NPPB, NRXN1, PEA15, PGAM2, PLEKHA7, POPDC1, PPIC, PPM1K, RBM38, RBPMS2, RRAD, RSPO3, SFRP1, SLC25A4, SMPX, SNRPN, SPEG, SYNPO2L, TBX3, TBX5, TGFB2, TIMP3, TNNI3, TRDN, TRH, TSC22D1, TSTD1, UBE2L6, VCAM1, WNT2
Column: 41467_2024_50224_MOESM4_ESM.xlsx-Data-Unnamed_4

Genes (431): ACTA2, ACTB, ACTG1, ACTN1, ADGRA2, AKAP12, AKR1A1, AMOTL1, ANKRD11, ANXA1, ANXA2, ANXA5, AP2S1, APP, ARCN1, ARF1, ARF4, ARHGDIA, ARHGDIB, ARID5B, ARPC1B, ARPC2, ARPC3, ARPC5, ATOX1, ATP2B1, ATP6AP2, ATP6V1G1, B2M, BASP1, BCAT1, BEX1, BGN, BNIP3L, BST2, BTG2, BZW1, C11orf58, C11orf96, C12orf57, C1orf21, C7, CADM1, CALD1, CALM1, CALM2, CALR, CALU, CAP1, CCDC3, CCDC80, CCN1, CCN2, CD276, CD63, CD99, CDC42EP5, CDH11, CDH13, CDKN1C, CEP170, CFDP1, CGNL1, CHPF, CHSY1, CIRSR, CKAP4, CLIC1, CLTA, CNN2, CNN3, CNTFR, COL14A1, COL1A1, COL1A2, COL3A1, COL4A5, COL4A6, COL5A1, COL5A2, COL6A1, COL6A2, COL6A3, COLEC11, COPA, COPB1, COTL1, CPXM1, CRABP2, CREB5, CSNK1A1, CST3, CTSB, CTSV, CXCL12, CXCL14, CXXC5, DAB2, DAD1, DAP, DDAH2, DDIT4, DDR2, DDX5, DGUOK, DLK1, DNAJC1, DPYSL2, DSEL, DUSP6, DYNC1I2, DYNC1LI2, DZIP1, ECE1, ECM1, EDIL3, EFEMP2, EFNB1, EFNB2, EGFL7, EGR1, EIF1, EIF5, ELK3, EMILIN1, EMP3, ENAH, ENDOD1, EPHB2, ETS1, EVA1B, EXT1, F2R, FAM107B, FAM110B, FAM114A1, FAM89A, FARP1, FBLN1, FBLN2, FBN1, FCGRT, FERMT2, FGFR1, FHL1, FILIP1L, FKBP10, FKBP14, FKBP7, FLNA, FLNB, FLRT2, FN1, FNBP1L, FNDC5, FOS, FOXC1, FSCN1, FTL, FXYD5, FYN, GADD45B, GAP43, GATA4, GATM, GBP4, GLG1, GLIPR2, GNAI3, GNG11, GNG2, GPC3, GPRC5C, GPX8, GSTP1, GUK1, H2AJ, H3-3A, H3-3B, HAPLN1, HERPUD1, HES1, HEY1, HM13, HMGN1, HP1BP3, HSP90B1, HSPA5, ID1, ID3, ID4, IER2, IER5L, IFI16, IFITM2, IFITM3, IGFBP2, IGFBP3, IGFBP4, IGFBP7, IKBIP, IL6ST, IQGAP1, IRF2BP2, ITGA1, ITGA8, ITGB1, ITM2B, ITM2C, JAG1, JUNB, KCNK6, KDELR1, KDELR2, KDELR3, KHDRBS1, KLF10, KLF3, KLF6, KLHDC8B, KRT10, KRT8, KRTCAP2, LAPTM4A, LASP1, LGALS1, LHFPL6, LIFR, LIMA1, LIMCH1, LIMD2, LIMS1, LIPA, LITAF, LMAN1, LMO2, LOXL2, LRP1, LRRC17, LSAMP, LTBP4, LUM, LY6E, MAGED2, MAML2, MANF, MAP1B, MAP3K1, MAP4K4, MARCKS, MARCKSL1, MCL1, MDFI, MDK, MEIS3, MESD, MEST, MFAP2, MMP14, MMP2, MRC2, MSN, MTPN, MYDGF, MYH10, MYH9, MYLIP, MYO6, MYRF, NFIA, NFIB, NHERF1, NICOL1, NME4, NPM1, NR4A1, NYNRIN, OS9, OST4, OSTC, P3H1, P4HA1, P4HA2, P4HB, PAPSS1, PBX3, PCDH18, PCDHB2, PCDHGA10, PCDHGB6, PCOLCE, PDGFRA, PDGFRB, PDIA3, PDIA4, PDIA6, PDLIM2, PDLIM3, PDLIM7, PEG10, PELO, PGLS, PHGDH, PHLDA1, PLAT, PLS3, PLTP, POSTN, PPDPF, PPIB, PPP1R14A, PPP4C, PRAF2, PRDX1, PRDX4, PRSS23, PSMA7, PTBP1, PTMA, PTMS, PTN, PXDN, RAB13, RAB2A, RAB31, RAB34, RAB5C, RABAC1, RAC1, RAI14, RAMP1, RAMP2, RAP1B, RBM3, RBP1, RCN1, RCN2, RELN, RGS5, RHOA, RHOBTB3, RHOC, RPL10, RPL28, RPL6, RPN2, RPS27, RPS7, RRBP1, RSPO3, S100A10, S100A11, SAT1, SCARB2, SDC2, SEC11A, SEC61B, SEC62, SEC63, SELENOF, SELENOH, SELENOS, SEMA6A, SERF2, SERPINE2, SERPINH1, SESN3, SEZ6L2, SFRP1, SFRP5, SH3BGRL3, SKIL, SLC22A17, SLC3A2, SLIT3, SMARCB1, SNAI2, SORBS3, SOX4, SPARC, SPATS2L, SRSF9, SSR2, SSR4, STMN2, SULF1, SUMO2, TAGLN, TAGLN2, TBCB, TCEAL9, TCF21, TFPI, TFPI2, TGFB1, TGFB1I1, THBS1, THY1, TIMP1, TKT, TLE1, TLN1, TM9SF3, TMA7, TMED3, TMED9, TMEM141, TMEM258, TMEM98, TMOD3, TMSB10, TMSB4X, TNC, TPM2, TPM3, TPM4, TSPAN5, TTC3, TUBA1A, TWIST1, TXNDC17, TXNIP, UCHL1, UNC5B, VIM, VMP1, WASF2, ZBTB1, ZEB2, ZFP36, ZKSCAN1
Column: 41467_2024_50224_MOESM4_ESM.xlsx-Data-Unnamed_6

Genes (121): ATAD2, ATAD5, ATP5MC1, BRCA1, BRCA2, BRIP1, CARHSP1, CASP8AP2, CBX5, CDC25A, CDC6, CDCA7, CDT1, CENPH, CENPK, CENPM, CENPU, CENPV, CENPX, CHAF1A, CHEK1, CKS1B, CLSPN, CSE1L, DCTPP1, DEK, DHFR, DNAJC9, DNMT1, DSN1, DTL, DUT, E2F1, EIF1AX, EXOSC8, FADS1, FAM111B, FANCI, FEN1, FREM2, GGCT, GINS2, GMNN, H2AZ1, H4C3, HAT1, HELLS, HINT1, HIRIP3, HMGA1, HMGB1, HMGB2, HNRNPAB, HNRNPD, HNRNPF, HSPD1, IDH2, KLHL23, KPNB1, LIG1, LMNB1, LSM3, MCM10, MCM2, MCM3, MCM4, MCM5, MCM6, MCM7, MCMBP, MMS22L, MSH2, MSH6, MTHFD1, NASP, NOP56, ORC6, PA2G4, PCLAF, PCNA, PGP, POLD3, PPM1G, PRADC1, PRKDC, PSIP1, PXMP2, RAD51AP1, RAN, RANBP1, RFC2, RFC4, RFC5, RMI2, RNASEH2B, RPA2, RPA3, RPL39L, RRM1, SLBP, SMC1A, SMC2, SMC3, SMC4, SNRPB, STMN1, TK1, TMEM97, TMPO, TOPBP1, TUBA1B, TUBB, TYMS, UBE2T, UHRF1, UNG, USP1, WDR76, XRCC2, YEATS4, ZWINT
Column: 41467_2024_50224_MOESM4_ESM.xlsx-Data-Unnamed_8

Genes (298): ACYP1, ANAPC11, ANLN, ANP32B, ANP32E, ANXA2, APOLD1, ARHGAP11A, ARL6IP1, ASPM, ATAD2, AURKA, AURKAIP1, AURKB, BANF1, BCL2L12, BIRC5, BUB1, BUB1B, BUB3, CACYBP, CALM2, CALM3, CBX1, CBX5, CCDC18, CCDC34, CCDC88A, CCNA2, CCNB1, CCNB2, CCNF, CCT5, CDC20, CDC25B, CDC27, CDCA2, CDCA3, CDCA8, CDK1, CDK5RAP2, CDKN1B, CDKN3, CENPA, CENPE, CENPF, CENPH, CENPK, CENPM, CENPN, CENPW, CEP55, CEP70, CFL1, CIP2A, CIT, CKAP2, CKAP2L, CKAP5, CKS1B, CKS2, CNIH4, CNTRL, COMMD4, COX17, COX8A, CRYBG3, CYCS, DBF4, DBI, DCTN3, DDX39A, DEK, DEPDC1, DHFR, DLGAP5, DTYMK, DUT, DYNLL1, ECI2, ECT2, EIF5A, EMC9, ERH, EXOSC8, FANCI, FDPS, FOXM1, G2E3, GAS2L3, GLRX5, GNG5, GOT1, GSPT1, GTF2A2, GTSE1, H1-10, H2AX, H2AZ1, H2AZ2, HDGF, HINT1, HJURP, HMG20B, HMGA1, HMGB1, HMGB2, HMGB3, HMGN2, HMGN3, HMGN5, HMMR, HNRNPA1, HNRNPA2B1, HNRNPA3, HNRNPAB, HNRNPH3, HNRNPM, HNRNPR, HP1BP3, HSP90AA1, HSP90B1, HSPD1, IDH2, ILF2, INCENP, JPT1, KIAA0586, KIF11, KIF14, KIF18A, KIF20A, KIF20B, KIF22, KIF23, KIF2C, KIF4A, KIFC1, KMT5A, KNL1, KNSTRN, KPNA2, LBR, LMNA, LMNB1, LMNB2, LSM3, LSM4, LSM5, MAD2L1, MAP3K20, MAZ, MGST1, MIS18BP1, MKI67, MMAB, MND1, MORF4L2, MRPL51, MT1E, MT2A, MXD3, MYBL2, MYEF2, MYH10, MZT1, MZT2B, NASP, NCAPD2, NCAPG, NCAPG2, NCAPH, NDC80, NDE1, NEK2, NPC2, NSD2, NT5DC2, NUCKS1, NUDT1, NUF2, NUSAP1, OAZ1, ODC1, ODF2, OIP5, ORC6, OXCT1, PARPBP, PBK, PCLAF, PCM1, PDCD5, PFN1, PHF19, PIF1, PIMREG, PLIN3, PLK1, POC1A, POLR2J, PPIA, PPP1CC, PPP1R14B, PPP2R5C, PRC1, PRKDC, PRR11, PSIP1, PSMA4, PSMA7, PSMC3, PTGES3, PTMS, PTTG1, RACGAP1, RAD21, RAN, RANGAP1, RBMX, RDX, RHEB, RPA3, RPL35, RPL39L, RPSA, RRM1, RTKN2, RUVBL1, RUVBL2, SACK1D, SAE1, SAPCD2, SET, SFPQ, SGO1, SGO2, SHCBP1, SKA2, SLTM, SMC1A, SMC2, SMC4, SMPX, SMS, SNRPB, SNRPC, SNRPD1, SNRPD2, SNRPE, SNRPF, SNRPG, SNTA1, SPAG5, SPC24, SPC25, SPDL1, SRP9, SRSF3, SSNA1, SSRP1, STIP1, STMN1, SUGP2, TACC3, TARDBP, TMEM256, TMEM88, TMEM97, TMPO, TMSB15A, TOP2A, TPGS2, TPX2, TRH, TRIP13, TROAP, TTF2, TTK, TUBA1B, TUBA1C, TUBB, TUBB4B, TUBB6, TYMS, UBALD2, UBB, UBE2C, UBE2S, UBE2T, UQCC2, UQCRFS1, VDAC3, VRK1, XPO1, YBX1, YWHAH, ZWINT
Column: 41467_2024_50224_MOESM4_ESM.xlsx-Data-Unnamed_10

Genes (262): AAK1, ABCA8, ABCC5, ABHD18, ABI2, ACOT11, ADAMTS6, ADGRA3, AFF1, AGFG1, AHI1, AKAP13, ALPK2, ANK3, ANKRD10, ANKRD18A, ANKRD26, ARGLU1, ARHGAP26, ARID1B, ARID2, ARMC8, ASH1L, ATP11A, ATP13A3, AUTS2, BCO2, BDP1, BICD1, BMP5, BRD10, BRWD1, CACNB2, CACUL1, CADPS, CAPN7, CBLB, CCDC14, CCDC141, CCNL1, CCNL2, CD46, CDC42BPA, CDK13, CELF1, CENPC, CEP295, CHD2, CHD9, CHKA, CLK1, CMYA5, CORO6, CPEB4, CTDSPL2, CTNNA3, DDX17, DGKH, DIP2A, DMD, DNAH14, DTWD1, DYNC2I1, DYRK1A, ECHDC2, EMC10, ENOSF1, EPM2AIP1, ERBB4, ERICH1, ETNK1, EXOC7, EZH2, FAN1, FBXO22, FER, FGD6, FLNA, FNBP4, FNIP1, FOXJ3, FRMD4B, FSIP2, FUS, GCNT2, GLS, GOLGA8A, GPATCH2, GPATCH2L, GPBP1, HERC4, HMBOX1, HMGXB3, HNRNPH1, ICA1, INO80D, INTS3, INTS6L, INTU, IRX4, JMJD1C, KANSL1, KCNH7, KNOP1, KPNA1, LARP4, LDB3, LENG8, LMO7, LRBA, LRCH3, LRP6, LUC7L, LUC7L3, MAGI1, MAT2A, MBD5, MBTPS1, MCC, MDM4, MEIS1, MEIS2, MICAL3, MLLT10, MON2, MPHOSPH9, MSI2, MTMR4, MTREX, MYBPC3, MYEF2, MYH7B, MYO18B, MYO9A, MYSM1, N4BP2L2, NAA25, NELFCD, NKTR, NPEPPS, NR4A1, NSD2, NUFIP2, OBSCN, OGA, OGT, PABPN1, PALM2AKAP2, PAXBP1, PCDH7, PCNX1, PCNX4, PDE4DIP, PDLIM5, PHC3, PIAS2, PIK3C2A, PKN2, PLAG1, PNISR, PNN, PPFIA4, PPP1R9A, PPP4R3A, PPP6R2, PPP6R3, PPWD1, PRH1, PRP4K, PRPF38B, PTAR1, PTBP2, PTPN2, PTPRD, PTPRK, QKI, RAB3IP, RABGAP1L, RBM20, RBM24, RBM25, RBM33, RBM39, RBM41, RBM5, RBM6, RERE, REV3L, RIMKLB, RNF149, RNF207, RNMT, RNPC3, RSRP1, SENP7, SH3PXD2A, SHPRH, SIPA1L1, SLC1A3, SLC25A36, SLC25A37, SLC5A3, SLC8A1, SLCO3A1, SNRNP70, SORBS2, SREK1, SRSF1, SRSF10, ST7, STX16, SUGP2, TACC2, TAF1D, TANC2, TARBP1, TECRL, TENT2, TET1, THAP6, TIA1, TMEM67, TNFRSF19, TRA2A, TRIM33, TRIM73, TRPM7, TSHZ2, TTC14, TTC17, TUT4, UBE2G2, UBE2O, UBR1, UPF2, UPF3A, USP34, USP53, UTY, VEGFA, VEZT, VPS13A, WDR11, WDR59, WDR73, WSB1, XPOT, YPEL2, YTHDC2, ZBTB20, ZBTB37, ZC3H14, ZDHHC21, ZFYVE16, ZMYM2, ZNF207, ZNF431, ZNF587, ZNF638, ZNF83, ZNF91, ZRANB2
Column: 41467_2024_50224_MOESM4_ESM.xlsx-Data-Unnamed_12

Genes (510): ACIN1, ACTB, ACTG1, ACTR2, AKAP12, AKAP9, AMOTL1, ANKRD11, ANP32E, ANXA1, ANXA2, APOA1, ARGLU1, ARHGAP11A, ARID4B, ARID5B, ARL4A, ARL4C, ARL6IP1, ARPC3, ARPC5, ARRDC3, ASNS, ASPM, ASXL1, ATAD5, ATF3, ATF4, ATXN7L3B, AURKA, BASP1, BAZ1A, BAZ1B, BCAT1, BCL7A, BCLAF1, BDP1, BIN1, BIRC5, BLOC1S6, BOD1L1, BRD2, BRD7, BRD8, BUB1, BUB3, BZW1, C11orf58, C12orf57, C6orf62, CALD1, CALM1, CALM2, CALR, CAMK2N1, CAPRIN1, CBX1, CBX5, CCDC25, CCDC50, CCDC80, CCN1, CCN2, CCNA2, CCNB1, CCNB2, CCNG2, CCNI, CCT5, CD24, CD9, CDC20, CDH11, CDK1, CDK4, CDKN1C, CDKN3, CENPA, CENPE, CENPF, CENPN, CENPW, CGGBP1, CHD2, CHD3, CHD9, CKAP2, CKAP4, CKS1B, CKS2, CLIC1, CLK1, CLTA, CLU, CNN3, CNOT7, CNTRL, COL1A1, COL1A2, COL27A1, COL3A1, COLEC12, CTCF, CTDSPL2, CWC15, CXXC5, DAPK1, DBF4, DCP2, DDAH2, DDIT3, DDIT4, DDX46, DEK, DEPDC1, DGUOK, DIAPH3, DLGAP5, DNAJA1, DNAJB6, DSEL, DTYMK, DYNC1LI2, DYNLL1, DZIP1, ECT2, EFNA5, EFNB2, EIF1, EIF1AX, EIF2AK1, EIF2AK2, EIF4A1, EIF4A2, EIF4G2, EIF5, ENAH, ENC1, ENSA, ENY2, EPB41L2, EPC1, EVA1B, FAM107B, FAM133B, FARP1, FBLN1, FBXO5, FILIP1L, FLNB, FNBP1L, FNDC5, FOXC1, FSCN1, FTL, FUBP1, FUS, GALNT7, GCC2, GGH, GLI3, GLUL, GNAI1, GNAI3, GNB1, GOSR1, GPATCH8, GPBP1, GPC3, GSTP1, GTSE1, GULP1, H1-10, H1-2, H1-3, H1-4, H1-5, H2AC11, H2AC20, H2AX, H2AZ1, H2AZ2, H2BC9, H3-3B, H3C2, H4C3, HACD3, HDAC2, HERPUD1, HES1, HES4, HEY1, HMGA1, HMGB1, HMGB2, HMGB3, HMGN1, HMGN2, HMGXB4, HMMR, HNRNPA1, HNRNPA2B1, HNRNPA3, HNRNPC, HNRNPD, HNRNPDL, HNRNPF, HNRNPH1, HNRNPH3, HNRNPM, HNRNPR, HNRNPU, HOMER3, HP1BP3, HSP90AA1, HSP90B1, HSPA5, ID1, ID2, ID3, ID4, IER2, IER5L, IFT57, IGF2BP1, ILF2, ILF3, ING5, IP6K2, IQGAP1, JPT1, JUND, KDELR1, KDM1A, KHDRBS1, KIF11, KIF20A, KIF20B, KIF22, KIF23, KIF2A, KIF4A, KIF5B, KLF3, KLF6, KMT2A, KMT2E, KNL1, KPNA2, KRAS, KRT18, LBR, LCOR, LIMA1, LIMD2, LITAF, LMNB1, LSM4, LSM5, LSM6, LSM7, LSM8, LUC7L, MAD2L1, MAFB, MAGOH, MAML2, MAP4K4, MAPK6, MARCKS, MARCKSL1, MCL1, MED28, MEIS3, MEST, MEX3A, MFAP2, MIS18BP1, MKI67, MORF4L2, MPLKIP, MSX1, MT2A, MTF2, MYL12B, MZT1, N4BP2, NASP, NCAPD2, NET1, NHERF1, NIPSNAP1, NKTR, NPM1, NR2F2, NRIP1, NRP2, NSUN6, NUCKS1, NUCLEOLIN, NUDCD2, NUF2, NUSAP1, ODC1, PABPC1, PAFAH1B3, PAPSS1, PBX1, PCDH9, PCLO, PDGFRB, PDIA3, PDIA4, PFDN4, PFN2, PHAX, PHF14, PHGDH, PHIP, PHLDA1, PIMREG, PLAGL1, PLK1, PLPPR3, PNN, PNRC2, PPP1R10, PPP4C, PRC1, PRP4K, PRPF38A, PRPF40A, PRR11, PRRC2C, PRTG, PSIP1, PSMA4, PSMA7, PSMB2, PSMD11, PSMD12, PTBP1, PTBP3, PTGES3, PTMA, PTMS, PTN, PTTG1, RAB11FIP1, RAC1, RAD21, RAI14, RAN, RANBP1, RAP1B, RBM17, RBM25, RBM3, RBM39, RBM8A, RBMX, RCN2, RECQL, RERE, RHOU, RIF1, RND3, ROBO2, RPL28, RPL37, RPS19, RPS27, RRBP1, RSBN1L, RSL24D1, RSRC2, RUFY2, S100A10, S100A11, SAT1, SEC61B, SEC62, SESN3, SET, SEZ6L2, SFPQ, SFRP2, SGO1, SGO2, SH3BGRL3, SINHCAF, SKA2, SKIL, SLC38A2, SLC39A10, SLC3A2, SLC7A8, SMARCC1, SMARCD1, SMARCE1, SMC4, SNCG, SNRPB, SNRPD1, SNRPE, SNRPF, SNRPG, SNW1, SON, SOX4, SPAG9, SPARC, SPATS2L, SPDL1, SPEN, SQLE, SRGAP2, SRP9, SRSF10, SRSF11, SRSF3, SRSF4, SRSF7, SRSF9, STMN1, SUCO, SULF1, SULF2, SUMO2, SUPT16H, SURF6, SYNCRIP, TACC3, TAF1D, TAGLN2, TBCB, TBX3, TCEAL3, TCEAL7, TCF3, TCF4, TCP1, TERF1, TERF2IP, TFAP2A, TFPI, TGIF1, THRAP3, TKT, TLE1, TLE3, TLE4, TM9SF3, TMEM258, TMOD3, TMPO, TMSB10, TMSB4X, TOP1, TOP2A, TPBG, TPM3, TPM4, TPX2, TRA2B, TUBA1A, TUBA1B, TUBA1C, TUBB, TUBB2B, TUBB4B, TUT4, TXN, TXNL1, U2SURP, UBE2C, UBE2I, UBE2S, UBE2V2, UBL3, UBTF, UBXN1, UBXN4, UBXN7, UCHL1, UTP18, VEZF1, VMP1, VRK1, WASF1, WFDC2, WTAP, XBP1, XRCC5, YES1, YTHDC1, YWHAE, YWHAZ, ZC3H13, ZC3H15, ZEB2, ZFHX4, ZKSCAN1, ZMYND8, ZNF207, ZNF326, ZNF503, ZNF644, ZNF706, ZRANB2
Column: 41467_2024_50224_MOESM4_ESM.xlsx-Data-Unnamed_14

Genes (436): ACTL6A, ACYP1, AHCY, ALDH7A1, ALYREF, ANAPC11, ANLN, ANP32B, ANP32E, AP2S1, ARHGAP11A, ARL6IP1, ASF1B, ASPM, ATAD2, ATAD5, AURKA, AURKB, BANF1, BARD1, BAZ1B, BCLAF1, BIRC5, BLM, BRCA1, BRCA2, BRIP1, BTG3, BUB1, BUB1B, BUB3, C21orf58, CACYBP, CALM2, CARHSP1, CASP8AP2, CBX3, CBX5, CCDC14, CCDC18, CCDC34, CCNA2, CCNB1, CCNB2, CCP110, CDC20, CDC25A, CDC45, CDC5L, CDC6, CDCA2, CDCA3, CDCA4, CDCA5, CDCA8, CDK1, CDK5RAP2, CDKN3, CDT1, CENPA, CENPE, CENPF, CENPH, CENPK, CENPL, CENPM, CENPN, CENPU, CENPV, CENPW, CENPX, CEP128, CEP152, CEP55, CEP78, CHAF1A, CHEK1, CHEK2, CIP2A, CIT, CKAP2, CKAP2L, CKAP5, CKS1B, CKS2, CLSPN, CMC2, CNTLN, COMMD4, COPS3, CPAP, CSE1L, CSRP2, CTCF, CTDSPL2, CTNNAL1, CYB5B, DBF4, DBI, DDX39A, DDX46, DEK, DEPDC1, DHCR24, DHFR, DHX9, DIAPH1, DIAPH3, DLGAP5, DNA2, DNAJC9, DNMT1, DSCC1, DSN1, DTL, DTYMK, DUT, DYNC2I2, E2F1, E2F8, ECT2, EEF1B2, EIF1AX, ERH, ESCO2, EXOSC8, EZH2, FADS1, FAM111B, FANCD2, FANCI, FBL, FBXO5, FDPS, FEN1, FN3KRP, FOXM1, FUS, GGCT, GGH, GINS1, GINS2, GLO1, GMNN, GMPS, GPN3, GTSE1, H1-10, H1-2, H1-3, H1-4, H1-5, H2AC11, H2AC12, H2AC20, H2AX, H2AZ1, H2AZ2, H2BC9, H3C2, H3C7, H3C8, H4C3, H4C9, HACD3, HADH, HAT1, HAUS1, HAUS8, HELLS, HINT1, HIRIP3, HJURP, HMGA1, HMGB1, HMGB2, HMGB3, HMGN1, HMGN2, HMGN5, HMGXB4, HMMR, HNRNPA2B1, HNRNPA3, HNRNPAB, HNRNPD, HNRNPDL, HNRNPF, HNRNPUL1, HSP90AA1, HSPA8, HSPD1, ICMT, IDH2, IDI1, IFI27L1, IFT25, ILF3, IMMT, IPO5, IPO9, ITGB3BP, JPT1, JPT2, KHSRP, KIF11, KIF14, KIF18A, KIF20B, KIF22, KIF23, KIF2C, KIF4A, KIF5B, KIFC1, KNL1, KNOP1, KNSTRN, KNTC1, KPNA2, KPNB1, LBR, LIG1, LMNB1, LMNB2, LRR1, LSM3, LSM4, LSM5, MAD2L1, MAP3K20, MASTL, MAZ, MCM10, MCM2, MCM3, MCM4, MCM5, MCM6, MCM7, MCM8, MEA1, MELK, MGME1, MGST1, MIS18A, MIS18BP1, MKI67, MMS22L, MND1, MPHOSPH9, MRE11, MRPL11, MRPL37, MRPL51, MSH2, MSH6, MXD3, MYBL2, MYH10, MZT1, NAA50, NAP1L4, NASP, NCAPD2, NCAPD3, NCAPG, NCAPG2, NCAPH, NDC80, NSD2, NSMCE4A, NT5DC2, NUCKS1, NUCLEOLIN, NUDT1, NUF2, NUP62, NUSAP1, ODC1, ORC6, PA2G4, PAFAH1B3, PAICS, PAXX, PBK, PBRM1, PCLAF, PCM1, PCNA, PCNT, PDCD5, PGP, PHF19, PHGDH, PHIP, PKMYT1, POC1A, POLA1, POLA2, POLD1, POLD3, POLE, POLE3, POLQ, POP7, PPIA, PPIF, PPM1G, PRC1, PRELID1, PRIM1, PRKDC, PRR11, PSIP1, PSMC3, PSMC3IP, PSMD1, PTGES3, PTMA, PTTG1, PXMP2, RABL6, RACGAP1, RAD21, RAD51AP1, RAN, RANBP1, RBBP4, RBBP7, RBBP8, RBMX, RDX, RFC1, RFC2, RFC3, RFC4, RHEB, RIF1, RMI2, RNASEH2B, RNPS1, RPA1, RPA2, RPA3, RPL39L, RPP30, RRM1, RRM2, RTKN2, SACK1D, SAE1, SASS6, SET, SF3B2, SFPQ, SGO1, SGO2, SHCBP1, SIVA1, SKA1, SKA2, SKA3, SLF2, SMC1A, SMC2, SMC3, SMC4, SMCHD1, SNRNP25, SNRPB, SNRPD1, SNRPD3, SNRPE, SNRPF, SNRPG, SPAG5, SPC24, SPC25, SPDL1, SRP9, SRSF10, SRSF2, SRSF3, SRSF7, SSRP1, STAG2, STMN1, SUMO2, SUPT16H, TACC3, TARDBP, TCP1, TFAM, TFDP1, THRAP3, TIMELESS, TK1, TMEM106C, TMEM107, TMEM97, TMPO, TMSB15A, TOMM5, TOP2A, TOPBP1, TPR, TPX2, TRA2B, TRIP13, TTF2, TTK, TUBA1B, TUBB, TUBB4B, TUBB6, TUBG1, TYMS, UBE2C, UBE2I, UBE2S, UBE2T, UBR7, UQCC2, USP1, VRK1, WDHD1, WDR76, XPO1, XRCC2, XRCC5, XRCC6, YBX1, YWHAH, ZWILCH, ZWINT
Column: 41467_2024_50224_MOESM4_ESM.xlsx-Data-Unnamed_16

Genes (31): ARLN, ATF4, BNIP3, DDX17, DDX41, ENO1, ENO2, FAM162A, FBXW11, HRC, INSIG2, LDHA, NPPB, PDK1, PHF3, PLN, PLOD1, POFUT4, SERPINI1, SLC16A3, SLC25A36, SLC2A1, SLC38A2, SLC8A1, STC2, SYF2, TSC22D1, USP47, VKORC1, ZFAND5, ZMAT3
Column: 41467_2024_50224_MOESM4_ESM.xlsx-Data-Unnamed_18

Genes (541): A1BG, ABRACL, ACLY, ACOT7, ACOT9, ACTB, ACTG1, ACTN4, ACTR2, ACTR3, ADAM19, ADRM1, ADSS2, AHNAK, AKAP12, ANKRD11, ANXA2, ANXA5, AP1S1, AP2M1, AP2S1, APP, APRT, ARCN1, ARF1, ARF4, ARF5, ARHGDIA, ARHGDIB, ARPC1B, ARPC2, ARPC3, ARPC4, ARPC5, ARPC5L, ATOX1, ATP5F1E, ATP6V0E1, ATP6V1G1, B2M, BAX, BAZ1A, BCAP31, BCL10, BCL7C, BIN1, BRI3, BRK1, BZW1, C11orf58, C12orf57, CALD1, CALM1, CALR, CALU, CAP1, CAPN2, CAPNS1, CAPZB, CAV1, CAV2, CAVIN1, CAVIN3, CCDC50, CCND1, CCNYL1, CCT5, CCT6A, CD276, CD63, CD81, CD9, CD99, CDC42, CDC42EP1, CDC50A, CDH13, CDK2AP1, CDK2AP2, CDKN1A, CDR2, CDV3, CEP170, CFL1, CKLF, CLDND1, CLIC1, CLTA, CMTM3, CMTM6, CNIH4, CNN2, CNN3, COL11A1, COL4A1, COL4A2, COL5A2, COMT, COPB1, CORO1B, COTL1, CRIM1, CSTB, CTTN, CTTNBP2NL, CWC15, CXXC5, CYBA, CYFIP1, DAB2, DAD1, DBI, DBN1, DDAH2, DDIT4, DDX21, DEGS1, DEPP1, DHRS3, DHRS7, DIAPH1, DNAJB1, DNAJB11, DNAJC1, DPYSL2, DRAM1, DYNC1I2, DYNLL1, ECE1, EDIL3, EFNB2, EGFL7, EI24, EIF1, EIF2S2, EIF3J, EIF4A1, EIF4E2, EIF4G2, EIF5A, EIF6, ELOVL1, ENC1, ENSA, ENY2, EPB41L2, ETHE1, ETS1, EVA1B, F2R, FADS2, FAM107B, FAM3C, FAM89B, FCGRT, FDPS, FERMT2, FJX1, FKBP1A, FLNA, FLNB, FLT1, FNDC3B, FOXC1, FSCN1, FTL, FXYD5, GALNT1, GDF15, GDI2, GJA1, GNAI1, GNAI2, GNAI3, GNAS, GNB1, GNB2, GNG11, GPCPD1, GPX4, GPX8, GSTP1, GUK1, H2AJ, H2AZ1, H3-3B, HACD3, HAPLN1, HERPUD1, HLA-A, HLA-B, HLA-C, HLA-E, HLX, HM13, HMGCR, HMGCS1, HOOK3, HOXB7, HRAS, HSP90AB1, HSP90B1, HSPA1A, HSPA5, HSPA8, HYAL2, ID3, IER2, IER3IP1, IFI16, IFITM2, IFITM3, IGFBP2, IGFBP3, IGFBP4, IKBIP, IL32, IL6ST, IQGAP1, ITGA1, ITGA2, ITGA4, ITGA5, ITGB1, ITM2B, ITPRID2, JAK1, JOSD1, JPT1, JUNB, JUND, KDELR1, KDELR2, KIF5B, KLF10, KLF3, KLF6, KRT10, KRTCAP2, LAMB1, LAMP1, LAMTOR1, LAPTM4A, LASP1, LGALS1, LIMA1, LIMCH1, LIMD2, LIMS1, LMAN2, LMO2, LOXL2, LPP, MAGED2, MAML2, MAN1A1, MANF, MAP1B, MAP1LC3A, MAP1LC3B, MAP4K4, MARCKS, MARCKSL1, MCFD2, MCRIP1, MCTS1, MECOM, MED10, MESD, MGAT1, MLLT11, MMP14, MMP2, MMP24OS, MPG, MRPL52, MSMO1, MSN, MVD, MYADM, MYDGF, MYH9, MYL12A, MYL12B, MYL6, MYLK, MYO10, MZT2A, NECAP2, NECTIN2, NHERF2, NICOL1, NOP10, NPR3, NRP2, NTAN1, NUTF2, OAT, OPTN, ORAI2, OS9, OST4, P3H1, P4HB, PAK2, PAPSS1, PAPSS2, PARVA, PDGFA, PDIA3, PDIA4, PDIA6, PDLIM2, PDXK, PEA15, PFDN1, PFDN2, PFN1, PGLS, PHC2, PHF14, PHGDH, PHLDA1, PHLDA2, PKIG, PLK2, PLS3, PMEPA1, POMP, PON2, PPIA, PPIB, PPP1R14B, PPP1R15A, PPP1R18, PPP4C, PRCP, PRELID1, PRPF40A, PRR13, PRSS23, PSMA4, PSMA7, PSMB2, PSMD13, PSMD7, PSMD8, PTGES3, PTMA, PTMS, PTTG1IP, PWP1, PXDC1, RAB10, RAB13, RAB1A, RAB2A, RAB31, RAB32, RAB5C, RABAC1, RAC1, RAI14, RALA, RAMP2, RANBP1, RAP1B, RBM3, RCN1, RDH11, RECQL, RELB, RGL1, RGS3, RHOA, RHOC, RND3, RNF2, ROCK2, RPL27A, RPL28, RPL37, RPLP2, RPN2, RPS19, RPS26, RPS27L, RPS4Y1, RPS6, RPS6KA3, RRBP1, RTF2, RTRAF, S100A10, S100A11, S100A13, S100A16, S100A6, SAT1, SCD, SDF2L1, SEC11A, SEC13, SEC61A1, SEC61B, SEC61G, SEC62, SELENOH, SELENOS, SEM1, SERF2, SERP1, SERPING1, SERPINH1, SET, SEZ6L2, SF3B2, SH3BGRL3, SH3BP5, SHC1, SHISA5, SINHCAF, SKAP2, SLC25A24, SLC39A1, SLC3A2, SMIM12, SNAP23, SNCG, SNF8, SNRPB, SNRPB2, SNRPD1, SNRPE, SNRPG, SNX3, SORBS3, SOX4, SP100, SPARC, SPATS2L, SPCS3, SPRED1, SPRY1, SPTAN1, SQLE, SQSTM1, SRI, SRM, SRP72, SRSF9, SSR2, STMN1, SUB1, SULF2, SUMF2, SUMO1, SUMO2, SYPL1, TAGLN2, TBCB, TCEAL7, TCEAL9, TES, TFPI, TGFB1, TGFB1I1, TGIF1, TGOLN2, THRAP3, THY1, TIMP1, TKT, TLN1, TM2D2, TM4SF1, TM9SF3, TMA7, TMBIM6, TMED9, TMEM165, TMEM219, TMEM50A, TMEM59, TMEM88, TMOD3, TMSB10, TMSB4X, TNFAIP1, TNFAIP3, TNFRSF1A, TPM3, TPM4, TPT1, TRAM1, TRIOBP, TRIR, TSPO, TUBA1A, TUBA1B, TUBA1C, TUBB, TUBB2A, TUBB2B, TUBB6, TWF2, TXN, TXNDC17, TXNDC9, TXNIP, UACA, UBA52, UBC, UBE2I, UBE2J1, UBE2L3, UBE2N, UBE2R2, UCHL1, UFD1, UFM1, UPP1, VAMP3, VAPA, VASP, VAT1, VIM, VKORC1, WASF1, WDR1, XRCC5, YBX3, YWHAB, YWHAE, YWHAG, YWHAH, YWHAZ, ZEB2, ZNF706, ZNHIT1, ZYX
Column: 41467_2024_50224_MOESM4_ESM.xlsx-Data-Unnamed_20

Genes (53): ACTB, ACTG1, AKAP12, BAMBI, BASP1, BMP2, CALM1, CALM2, CENPF, CITED2, COL1A1, CRABP2, DOK4, EMC10, ENO1, FITM1, FN1, FOS, FTL, H1-3, H2AZ1, H3-3B, HEY2, HSPB3, HSPB7, ID3, ID4, JPT1, KCTD12, MARCKS, MKI67, MTUS2, NPPB, NREP, PPP1R1A, PTN, PTTG1, RHOQ, RSPO3, S100A11, S100A6, SC5D, SPARC, STMN1, SYNE2, TAGLN, TIMP1, TMSB10, TMSB4X, TOP2A, TPM4, TPX2, TUBB
Column: 41467_2024_50224_MOESM5_ESM.xlsx-Data-Cluster0

Genes (64): ACTB, ACTG1, ADAMTS6, APOE, ARLN, ASPM, ATP1A1, ATP1B1, BIRC5, BMP2, BNIP3, BTG1, BTG2, CALD1, CALM1, CCNB1, CENPF, CKS2, CSRP3, DOK4, EMC10, ENO1, ENO2, ENO3, FAM162A, FHL2, FXYD1, GADD45B, GAPDH, H4C3, HES1, HMGB2, HMGN2, ID1, KLF6, LBH, LDHA, LIX1, MASP1, MB, MIF, MKI67, MYL7, NPPA, PGAM1, PGK1, PTTG1, S100A4, SERPINI1, SLC25A4, SLC2A1, SMC4, TGFB2, TMSB4X, TNNI3, TOP2A, TPI1, TPX2, TRDN, TSTD1, TUBA1B, TUBB, VCAM1, WNT2
Column: 41467_2024_50224_MOESM5_ESM.xlsx-Data-Cluster1

Genes (38): ACTB, ACTC1, ACTG1, ACTN2, ADAMTS6, ANKRD1, ASPM, CALM1, CCNB1, CENPF, CNN1, CRYAB, CSRP3, EMC10, FLNC, FN1, H2AZ1, H4C3, HMGB2, IGFBP2, MARCKS, MASP1, MKI67, MYH7, MYL2, MYL9, NES, NPPB, PEG10, PRSS35, S100A11, SMC4, SORBS2, SYNPO2L, TAGLN, TMSB4X, TOP2A, TPX2
Column: 41467_2024_50224_MOESM5_ESM.xlsx-Data-Cluster2

Genes (63): ACTB, ACTG1, ATAD2, ATP5MC1, BRCA2, CBX5, CDC6, CDT1, CENPM, CHAF1A, CLSPN, DCTPP1, DEK, DHFR, DNAJC9, DNMT1, DTL, DUT, EMC10, FAM111B, FANCI, FEN1, FN1, GINS2, GMNN, H2AZ1, H3-3B, H4C3, HELLS, HNRNPAB, HSPD1, MCM10, MCM2, MCM3, MCM4, MCM5, MCM6, MCM7, MMS22L, MSH6, NASP, ORC6, PCLAF, PCNA, PLK2, RAD51AP1, RANBP1, RFC4, RPA2, RRM1, S100A11, SMC4, SOX4, STMN1, TK1, TMEM97, TMSB4X, TUBA1B, TUBB, TYMS, UNG, USP1, WDR76
Column: 41467_2024_50224_MOESM5_ESM.xlsx-Data-Cluster3

Genes (325): ACTB, ACTC1, ACTG1, ACTN2, ADGRA2, AGL, AKAP12, AKR1A1, ALPK2, AMOTL1, ANKRD1, ANKRD11, ANXA2, APOBEC2, APP, ARID5B, ARPC2, ATP2A2, ATP5F1B, ATP5MC1, ATP5MC3, B2M, BASP1, BCAT1, BNIP3L, BST2, BTG2, C11orf96, C7, CALD1, CALM1, CALR, CAP1, CAP2, CCDC80, CCN1, CCN2, CD63, CDC42EP5, CDH11, CDKN1C, CHCHD10, CHD3, CISD1, CKAP4, CKM, CLDN6, CLIC1, CLTA, CNN2, CNN3, COL1A1, COL1A2, COL2A1, COL3A1, COL4A5, COL4A6, COL5A1, COL5A2, COL6A1, COL6A2, COL6A3, CORIN, COTL1, COX5A, COX6C, COX7B, CPXM1, CRABP2, CRIP2, CRYAB, CSRP3, CTNNA3, CTSB, CXCL12, CYCS, DAB2, DDAH2, DGUOK, DLK1, DMD, DNAJC1, DPYSL2, ECE1, EGFL7, EIF1B, EMC10, EMILIN1, EMILIN2, EMP2, EMP3, ENAH, ENO3, ETS1, EVA1B, EXT1, FABP3, FAM107B, FAM114A1, FARP1, FBLN1, FBLN2, FBN1, FBN2, FCGRT, FHL2, FILIP1, FILIP1L, FITM1, FLNA, FLNC, FN1, FOXC1, FTL, FXYD5, GBP4, GLG1, GPC3, GPRC5C, GSTP1, H3-3B, HACD1, HES1, HEY1, HMGB2, HNRNPA1, HP1BP3, HSP90B1, HSPA5, HSPB3, HSPB7, ID1, ID3, ID4, IER2, IFITM2, IFITM3, IGDCC3, IGFBP3, IL6ST, IRX4, ITGA1, ITGA8, ITGB1, JUNB, KLF3, KLF6, KRT10, LDB3, LDHB, LGALS1, LIMA1, LIMD2, LIMS1, LMO2, LMO7, LMOD2, LRP1, LRRC49, LSAMP, LUM, LY6E, MAML2, MANF, MAP1B, MAP3K20, MARCKS, MARCKSL1, MB, MCL1, MDH1, MDK, MEF2A, MEST, MFAP2, MLF1, MMP2, MT-CO1, MT-CO2, MT-ND1, MT-ND3, MT-ND4, MT-ND4L, MTUS2, MYBPC3, MYDGF, MYH10, MYH6, MYH7, MYH9, MYL3, MYL4, MYL7, MYLK3, MYOCD, MYOM1, MYOZ2, MYRF, NAV1, NDUFS6, NEBL, NEXN, NFIB, NICOL1, NKX2-5, NPPA, NPPB, NREP, P4HA1, P4HA2, P4HB, PCOLCE, PDE4DIP, PDGFRA, PDGFRB, PDIA3, PDIA4, PDIA6, PDK1, PDLIM3, PDLIM5, PEG10, PELO, PFKP, PGAM2, PHLDA1, PKP2, PLAT, PLN, PLS3, PLTP, POPDC2, POSTN, PPIB, PPP1R12B, PPP1R14C, PPP1R1A, PRDX1, PTMA, PTMS, PTN, PXDN, QKI, RAB34, RAB3IP, RAMP2, RAP1B, RBM24, RBP1, RCN1, RCN2, RGS5, RHOQ, RPL28, RRBP1, RSPO3, RYR2, S100A10, S100A11, SAT1, SC5D, SEC61B, SEC62, SEMA3D, SEMA6A, SERPINE2, SERPINH1, SESN3, SFRP1, SH3BGR, SH3BGRL3, SKIL, SLC25A4, SLC8A1, SMPX, SMYD1, SNAI2, SNTA1, SORBS2, SOX4, SPARC, SPATS2L, SPHKAP, SRSF9, SSR2, SSR4, STARD4, STK39, SULF1, TAGLN, TCAP, TCEA3, TFPI, TFPI2, TGM2, THBS1, THY1, TIMP1, TLCD4, TLN1, TMOD1, TMOD3, TMSB10, TMSB4X, TNNC1, TNNI1, TNNT2, TPM1, TPM3, TPM4, TRDN, TRIM55, TTC3, TTN, TUBA1A, TXNIP, UCHL1, UNC45B, VCAM1, VIM, VMP1, WASF2, WSB1, XIRP1, ZEB2
Column: 41467_2024_50224_MOESM5_ESM.xlsx-Data-Cluster4

Paper: PMC11251028 (part 1 of 2)
